Paper: PMC13599712
Source: Rummagene, which extracts columns of genes from supplementary tables. Genes are given as human symbols even where the study used another organism, and not in the table's order.

Column: PETR-30-e70457-s001.docx-0-Antigen
Genes (48): TUBA1B, SHC3, IL21, LGALS3, PTPRO, AGRN, NUCLEOLIN, CRYGD, EMCN, APOL2, LGALS8, CD40, STAT6, VIM, HARS1, ENO1, SSB, KRT8, IFNG, CXCL11, VEGFA, ADGRL1, ICAM1, KRT18, PLA2R1, FAS, P2RY11, PECR, LMNA, VCL, GAPDH, SNRPN, GSTT1, DEXI, CGB5, SNRPB2, PRKCH, HSPB1, ARHGDIB, GDNF, ATP5F1B, ROR1, PRKCZ, CXCL8, TUBB, FLRT2, CXCL9, CSF2
